Gene lists read by software from the paper's tables and supplementary files (Rummagene). Names were converted to human gene symbols, whatever the organism studied; row order is not kept.

Genes (6): CD79A, CD8A, CD68, CD163, CD4, NCAM1
Column: 12885_2023_10576_MOESM4_ESM.docx-1-Supplementary_Table_2_Antibodies_used_for_immunohistochemistry
Caption: Tissue microarrays (TMA) containing a total of **1**  Additional file 4: Supplementary Table 1. Study characteristics of the tissue microarray cohort. Supplementary Table 2. Antibodies used for immunohistochemistry. Supplementary Table 3. QuPath cell detection parameters. Supplementary Table 4. Semi-quantitative scoring of TILs in pure and mix SCC. Supplementary Table 5. Clinico-pathological parameters associated with Perforin density. Supplementary Table 6. Clinico-pathological parameters associated with Ki67 density. Supplementary Table 7. Clinico-pathological parameters associated with CD3 density. Supplementary Table 8. Clinico-pathological parameters associated with CD4 density. Supplementary Table 9. Clinico-pathological parameters associated with CD68 density. Supplementary Table 10. Clinico-pathological parameters associated with CD79A density. Supplementary Table 11. Clinico-pathological parameters associated with CD163 density. Supplementary Table 12. Clinico-pathological parameters associated with neutrophil granulocytes density. Supplementary Table 13. PD-L1 22C3 CPS and FGFR3 mutation status associated with Ki67 density. Supplementary Table 14. PD-L1 22C3 tumour cells expression associated with tumour-immune phenotypes. Supplementary Table 15. Nectin-4, Trop-2 expression and PIK3CA mutation status association with immune cell densities

Paper: PMC9890720
